Paper: PMC12209551
Source: Rummagene, which extracts columns of genes from supplementary tables. Genes are given as human symbols even where the study used another organism, and not in the table's order.

Column: sj-pdf-1-smm-10.1177_09622802251327687.pdf-19-Biomarker
Genes (13): ADGRG7, BMPR1A, CIMIP1, CSAG3, ENHO, GABRQ, GREB1L, IGLL5, KRT77, L1CAM, OR56A3, TSPEAR, VAX1
